Paper: PMC9748023
Source: Rummagene, which extracts columns of genes from supplementary tables. Genes are given as human symbols even where the study used another organism, and not in the table's order.

Column: 41598_2022_26017_MOESM2_ESM.docx-0-Gene_1
Caption: in 91 IRD-associated genes in 94.40% (118/125) of patients (Fig. 1 and Supplementary Table **S1**)  Supplementary Tables
Genes (19): ADAM9, ADGRA3, CABP4, CLN3, CLRN1, CNGB3, CNNM4, IFT22, IFT38, LCA5, MYO7A, NR2E3, RAB28, RGR, RLBP1, RPE65, SAG, TTC8, ZNF513

Column: 41598_2022_26017_MOESM2_ESM.docx-1-Gene
Caption: in 91 IRD-associated genes in 94.40% (118/125) of patients (Fig. 1 and Supplementary Table **S1**)  Supplementary Tables
Genes (16): BEST1, CDHR1, CLRN1, CNGA1, CNGB3, EYS, HMCN1, IFT172, IFT38, IMPG2, KIAA1549, PITPNM1, RHO, RIMS1, SNRNP200, USH2A
